Paper: PMC6698093
Source: Rummagene, which extracts columns of genes from supplementary tables. Genes are given as human symbols even where the study used another organism, and not in the table's order.

Column: medscimonit-25-2122.nxml--SWISS-PROT_accession
Caption: proteins and 15 down-regulated protein expression. Details of the proteins identified are shown in **Tables 1**  Comparison of upregulated protein expression in the renal glomeruli of the NZB/W F1 hybrid mouse model of lupus nephritis between the mild proteinuria group (group 1) (≤1+) and the severe proteinuria group (group 2) (≥3+)RRAGBPRKXF229BAKAP3ANXA2NWD1ANGP2MOESWAPLCC150ANXA5ML12BANXA4
Genes (8): RRAGB, AKAP3, PRKX, ANXA2, WAPL, ANXA5, NWD1, ANXA4
